Gene lists read by software from the paper's tables and supplementary files (Rummagene). Names were converted to human gene symbols, whatever the organism studied; row order is not kept.

Genes (98): ABCA4, ADAM9, AGBL5, AHI1, AIPL1, ARHGEF18, ARL2BP, ARL6, ATF6, BBS2, BEST1, CA4, CACNA1F, CACNA2D4, CCDC66, CDHR1, CERKL, CFAP418, CLRN1, CNGA1, CNGA3, CNGB1, CRB1, CRB2, CRX, DHDDS, DRAM2, EYS, FAM161A, FSCN2, GUCA1A, GUCA1B, GUCY2D, HGSNAT, IDH3B, IFT140, IFT172, IMPDH1, IMPG2, KIZ, KLHL7, LRAT, MAK, MERTK, NEK2, NMNAT1, NR2E3, NRL, OFD1, OPN1LW, OPN1MW, PCARE, PDE6A, PDE6B, PDE6G, PITPNM3, POC1B, POMGNT1, PRCD, PROM1, PRPF3, PRPF31, PRPF4, PRPF6, PRPF8, PRPH2, RAB28, RAX2, RBP3, RDH12, REEP6, RGR, RHO, RIMS1, RLBP1, ROM1, RP1, RP2, RP9, RPE65, RPGR, RPGRIP1, SAG, SCAPER, SEMA4A, SLC7A14, SNRNP200, SPATA7, TOPORS, TTC8, TTLL5, TTPA, TUB, TULP1, UNC119, USH2A, ZNF408, ZNF513
Column: 41598_2019_49453_MOESM4_ESM.xlsx-Retinitis_Pigmentosa-Supplementary_Table_3_Gene-Disease_Associations
Caption: 8 genes with age-related macular degeneration, and 5 genes with retinal detachment (Sup. Table **3**)  Gene-Disease Associations

Genes (27): AGER, AGT, AGTR1, AKR1B1, ANGPT2, CASP3, CCL2, CCN2, CD59, CRP, EDN1, FGF2, FLT1, GAD2, HIF1A, ICAM1, NFE2L2, NOS3, PGF, PON1, PPARGC1A, SERPINA3, SERPINF1, SIRT1, SOD1, THBS1, VEGFA
Column: 41598_2019_49453_MOESM4_ESM.xlsx-Diabetic_Retinopathy-Supplementary_Table_3_Gene-Disease_Associations
Caption: 8 genes with age-related macular degeneration, and 5 genes with retinal detachment (Sup. Table **3**)  Gene-Disease Associations

Genes (22): ABCA4, APOE, ARMS2, C1QTNF5, C2, C3, C9, CCR2, CD46, CFB, CFH, CFI, ERCC6, NMNAT1, RPGR, SAXO6, SLC16A8, SQSTM1, TIMP3, TLR4, TNFRSF10A, VEGFA
Column: 41598_2019_49453_MOESM4_ESM.xlsx-Age-Related_Macular_Degeneratio-Supplementary_Table_3_Gene-Disease_Associations
Caption: 8 genes with age-related macular degeneration, and 5 genes with retinal detachment (Sup. Table **3**)  Gene-Disease Associations

Genes (11): AIFM1, APAF1, CASP3, CASP9, COL2A1, CRB1, FAS, HP, IFNA2, PRKCQ, TNF
Column: 41598_2019_49453_MOESM4_ESM.xlsx-Retinal_Detachment-Supplementary_Table_3_Gene-Disease_Associations
Caption: 8 genes with age-related macular degeneration, and 5 genes with retinal detachment (Sup. Table **3**)  Gene-Disease Associations

Paper: PMC6746706
